Paper: PMC8478533
Gene lists read by software from the paper's tables and supplementary files (Rummagene). Names were converted to human gene symbols, whatever the organism studied; row order is not kept.

Column: BMRI2021-2291899.nxml--id
Caption: shared by both the cognitive impairment prediction model and PPI subnetwork were labelled. In **Table 5**  Two DE-miRNAs and nine DE-mRNAshsa-miR-933hsa-miR-1224-5pRELBMAD2L1ARNTCCL21CUX1NCAM1RACGAP1RUNX1SUMO1
Genes (9): MAD2L1 RUNX1 NCAM1 ARNT RELB SUMO1 CCL21 RACGAP1 CUX1
